Gene lists read by software from the paper's tables and supplementary files (Rummagene). Names were converted to human gene symbols, whatever the organism studied; row order is not kept.

Genes (9): OAS3, OAS1, OAS2, AIF1, IRF7, CD163, MX1, IRF9, STAT1
Column: jciinsight-10-193164-s035.pdf-1-Antibody

Genes (6): VEGFA, IL10, IL2, CCL2, IL6, IL4
Column: jciinsight-10-193164-s037.xlsx-Supplement_Fig_S3-Supplement_Fig_S3

Paper: PMC12890510
